Paper: PMC6141540
Source: Rummagene, which extracts columns of genes from supplementary tables. Genes are given as human symbols even where the study used another organism, and not in the table's order.

Column: 41419_2018_955_MOESM1_ESM.doc-0-ANTXR1
Caption: to the manufacturer’s instructions. The qPCR primers were devised as revealed in Supplementary Table **S1**  Supplementary Table 1
Genes (29): DUSP5, ITGB3, IRF1, MAP2, EGF, XAF1, CEACAM1, BANK1, TNFAIP6, SAMD9, RASSF10, TNFSF10, GAB1, RET, FAS, CCNG2, JAK2, TWIST1, TNFAIP3, STAT1, MDM2, MAP3K8, TGFB2, TP53INP1, PDGFRL, CASP1, CCN5, MTSS1, IGFBP3
